Gene lists read by software from the paper's tables and supplementary files (Rummagene). Names were converted to human gene symbols, whatever the organism studied; row order is not kept.

Genes (30): ATAT1 ELP3 EP300 GTF3C4 HDAC1 HDAC10 HDAC11 HDAC2 HDAC3 HDAC4 HDAC5 HDAC6 HDAC7 HDAC8 HDAC9 KAT2A KAT2B KAT5 KAT6A KAT6B KAT7 KAT8 NAA60 SIRT1 SIRT2 SIRT3 SIRT4 SIRT5 SIRT6 SIRT7
Column: Table_12.XLSX-Sheet1-Gene_name
Caption: foundation for further understanding of regulating the dynamic balance of succinylation in bacteria (see **Supplementary Table 12**)  Click here for additional data file

Paper: PMC7882547
